Source: Rummagene, which extracts columns of genes from supplementary tables. Genes are given as human symbols even where the study used another organism, and not in the table's order.

Genes (18): AHNAK CBFB CLTC EFHD2 EIF2S2 EIF4G1 H1-4 H1-5 HNRNPA2B1 ILF3 KRT18 NPM1 PSMD2 RPL12 RPL4 RPS18 SEPTIN9 VCL
Column: v1.xml-Table_2-Gene_Name

Paper: PMC5303640
